Gene lists read by software from the paper's tables and supplementary files (Rummagene). Names were converted to human gene symbols, whatever the organism studied; row order is not kept.

Genes (7): DIO3 DIO2 BAG6 C6orf47 PRB3 MAB21L3 GPANK1
Column: jfb-09-00040.nxml--Abbreviation
Caption: and NGF were analysed by using real-time reverse transcriptase quantitative polymerase chain reaction (qPCR) (**Table 3**)  Primers for gene expression used at an annealing temperature of 57 °C and a two-step protocol with 45 cycles18SACANCOL1COL2BGNCOMPMMP3MMP13ADAMTS4IL-1βIL-8CCL2COX2NGF

Genes (9): ADAMTS4 BGN NGF MT-CO2 MMP13 ACAN CCL2 MMP3 COMP
Column: jfb-09-00040.nxml--Gene

Paper: PMC6163705
